Paper: PMC5567234 (part 1 of 3)
Source: Rummagene, which extracts columns of genes from supplementary tables. Genes are given as human symbols even where the study used another organism, and not in the table's order.

Column: 41598_2017_9299_MOESM5_ESM.xls-Table_S5-Unnamed_1
Caption: Supplemental Dataset 2
Genes (1641): ABCA1, ABCA2, ABCC8, ABCC9, ABCD2, ABCG1, ABCG2, ABCG4, ABI3, ABI3BP, ABLIM2, ABR, ACE, ACKR3, ACOD1, ACSS1, ACSS2, ACSS3, ACTA1, ACTG2, ACVR2B, ADAM12, ADAM22, ADAM33, ADAMTS10, ADAMTS13, ADAMTS15, ADAMTS19, ADAMTS2, ADAMTS20, ADAMTS3, ADAMTS5, ADAMTS8, ADAMTS9, ADCY2, ADCY3, ADCY5, ADCY8, ADCYAP1R1, ADGRA1, ADGRA2, ADGRB2, ADGRG3, ADGRL4, ADIPOQ, ADM, ADORA2A, ADRA1D, ADRA2A, ADSS1, AFAP1L1, AFF2, AFF3, AGPAT3, AGPAT4, AGR2, AGTPBP1, AGTR2, AHNAK2, AIF1L, AKAP11, AKAP12, AKR1D1, AKT3, ALCAM, ALDH6A1, ALDOB, ALK, ALKAL2, AMER3, AMIGO2, AMY1A, ANGPT2, ANGPT4, ANGPTL1, ANGPTL2, ANGPTL5, ANKMY2, ANKRD10, ANKRD12, ANKRD13B, ANKRD31, ANKS1B, ANO3, ANO5, ANO6, ANOS1, ANPEP, ANTXR1, ANTXR2, AP3B2, APBA1, APBB1IP, APBB2, APCDD1, APLNR, APOA1, APOLD1, AQP1, AQP4, ARAP3, ARHGAP15, ARHGAP18, ARHGAP28, ARHGAP31, ARHGAP45, ARHGAP6, ARHGAP8, ARHGDIB, ARHGDIG, ARHGEF10, ARHGEF17, ARHGEF38, ARPC1B, ARPP21, ARSB, ARSH, ARSI, ART4, ARVCF, ASAP1, ASB1, ASIC4, ASPHD2, ASXL3, ATP10A, ATP10D, ATP12A, ATP1B1, ATP1B4, ATP2A3, ATP2B2, ATP7B, ATP8B2, ATRNL1, AVPR2, AXIN2, B2M, B3GLCT, B3GNT7, B3GNT9, BACE2, BARX1, BCKDHB, BCL2A1, BDKRB1, BEAN1, BEST1, BICC1, BICD1, BMF, BMP4, BMP5, BMPER, BMPR1B, BOC, BST1, BTBD8, BTK, C11orf24, C16orf89, C17orf58, C1QA, C1QB, C1QTNF1, C1QTNF2, C1QTNF5, C1QTNF7, C1QTNF8, C6orf163, C7, C9orf152, CA10, CA13, CA2, CA8, CABLES2, CACHD1, CACNA1C, CACNA1E, CACNA1G, CACNA1H, CACNA2D1, CACNA2D2, CACNB2, CADM3, CALCR, CALCRL, CALHM5, CAMK2A, CAMKK2, CAND2, CANT1, CAPN13, CAPN6, CARD11, CARD19, CARMIL1, CASKIN1, CAV1, CAVIN3, CBFA2T2, CBFA2T3, CBLN1, CBX7, CCBE1, CCDC102A, CCDC127, CCDC177, CCDC3, CCDC50, CCDC80, CCDC82, CCDC85A, CCL1, CCL4, CCN1, CCN2, CCN4, CCN5, CD151, CD164, CD200, CD28, CD300A, CD34, CD36, CD3D, CD4, CD40, CD83, CD93, CD99L2, CDC42BPA, CDH11, CDH13, CDH4, CDH5, CDH6, CDK14, CDK5RAP2, CDKL5, CDO1, CDON, CDR2L, CECR2, CELF2, CEMIP, CEMIP2, CEP170, CEP85L, CERCAM, CERK, CFD, CFL2, CFTR, CHGA, CHGB, CHID1, CHN1, CHODL, CHRD, CHRM3, CHRNA3, CHRNA7, CHRNB2, CHST1, CHST10, CHST12, CHST14, CHST15, CHST2, CHST3, CHSY3, CILP, CISH, CITED2, CKAP4, CLDN10, CLDN19, CLDN4, CLEC3B, CLMN, CLMP, CMTM6, CMTM7, CMYA5, CNKSR2, CNMD, CNR1, CNTN1, CNTN2, CNTNAP1, COL11A1, COL12A1, COL13A1, COL15A1, COL16A1, COL19A1, COL1A2, COL20A1, COL21A1, COL23A1, COL24A1, COL25A1, COL28A1, COL3A1, COL4A1, COL4A2, COL4A5, COL4A6, COL5A1, COL5A2, COL6A1, COL6A3, COL8A1, COL8A2, COL9A2, COLEC11, COLEC12, COMP, CORIN, CORO2B, CORO6, COTL1, CP, CPAMD8, CPED1, CPLX1, CPLX2, CPM, CPN1, CPQ, CPT1A, CPXM2, CPZ, CRACR2B, CREB3L1, CREB3L2, CREB5, CRHR2, CRIM1, CRISPLD1, CRISPLD2, CRLF2, CRTAP, CSF1R, CSPG4, CSPG5, CSRP1, CTDSP1, CTNNA2, CTNNAL1, CTNND2, CTSC, CTSK, CTSO, CTSS, CTTNBP2, CTXN1, CXCL12, CXCR4, CXXC5, CYB561, CYBRD1, CYFIP2, CYGB, CYP26B1, CYP27A1, CYP2R1, CYP2U1, CYP46A1, CYSLTR1, CYTH4, CYTIP, DAAM2, DAB2, DACH1, DACT1, DBN1, DCAF6, DCHS1, DCLK1, DCLK2, DCLK3, DCN, DCX, DDAH1, DDHD1, DDO, DDOST, DEFB1, DEGS1, DENND2A, DENND5A, DENND5B, DEPTOR, DERL3, DES, DGKB, DGKD, DGKZ, DHRS7, DIP2C, DIPK1A, DIPK2A, DIPK2B, DISP3, DKK2, DKK3, DLC1, DLL4, DNAAF9, DNAJB5, DNAJC10, DNAJC6, DNASE1L3, DNM3, DOCK10, DOCK11, DOCK2, DOCK8, DOK2, DOK4, DOK7, DPP10, DPP4, DPT, DRP2, DSE, DSEL, DTNA, DUSP3, DYSF, EBF1, EBF2, EBF3, ECRG4, EDIL3, EDN1, EDNRA, EDNRB, EFCC1, EFEMP1, EFR3B, EGFLAM, EIF4E3, ELAPOR1, ELAPOR2, ELAVL4, ELFN1, ELK3, ELMO1, ELN, EMCN, EMID1, EMILIN2, EMILIN3, EML1, ENG, ENO2, ENOX1, ENPP1, ENPP3, ENPP4, ENTPD1, ENTPD2, ENTPD8, ENTREP2, EPB41L2, EPB41L3, EPB42, EPDR1, EPHA3, EPHA5, EPHB1, EPHB6, ERCC6L2, ERG, ERO1B, ESAM, ETS1, ETV1, ETV4, EVA1B, EVI5, EVL, EYA4, F13A1, FABP4, FABP7, FAH, FAM110B, FAM114A1, FAM124B, FAM13C, FAM167A, FAM167B, FAM171A1, FAM171B, FAM177A1, FAM180B, FAM20A, FAM217B, FAM78A, FARP1, FAT1, FAT3, FAT4, FBLN1, FBLN2, FBLN5, FBN1, FBN3, FCRL2, FERMT2, FES, FEZ1, FGD3, FGD5, FGF1, FGF10, FGF16, FGF7, FGFR1, FGFR4, FGFRL1, FGL2, FHL1, FHL3, FHL5, FHOD3, FIBIN, FIGN, FILIP1, FKBP10, FKBP1B, FKBP7, FKBP9, FLI1, FLRT2, FLT1, FLT4, FMNL2, FMOD, FNDC1, FNDC3B, FOLH1, FOS, FOXD1, FOXF1, FOXO1, FREM1, FRMPD4, FRZB, FSCN1, FSTL1, FYB1, FYB2, FYN, FZD1, FZD2, FZD7, GAB3, GAL, GALNT12, GALNT13, GALNT15, GALNT16, GALNT17, GALNT5, GALNT7, GAP43, GAS2, GASK1A, GASK1B, GATA2, GATA3, GATA6, GCC2, GCNT4, GDF10, GDNF, GEM, GFI1, GFI1B, GFPT1, GFPT2, GFRA1, GFRA2, GFRA4, GGT5, GGT7, GJA5, GJB1, GJC2, GLDC, GLDN, GLI2, GM2A, GNAI1, GNAI2, GNAO1, GNG10, GNG2, GNS, GOLIM4, GOLM1, GPAM, GPC4, GPR151, GPR162, GPR171, GPR37L1, GPR50, GPR63, GPR88, GPRIN3, GPT2, GPX7, GRAMD1B, GRAMD1C, GRAMD2B, GRAP2, GRB10, GREB1L, GREM1, GREM2, GRIK4, GRIN3A, GRK5, GSC, GSDME, GSN, GUCY1A1, GUCY1A2, GUCY1B1, GULP1, GXYLT2, GYPC, HAPLN1, HAS2, HAVCR1, HBE1, HBG2, HCK, HCLS1, HCN2, HDAC9, HDC, HECW2, HEG1, HEYL, HHEX, HHIP, HHIPL1, HIC1, HIP1, HLX, HNMT, HOXD8, HPSE2, HPX, HRH1, HRH2, HS3ST1, HS6ST2, HSP90B1, HSPA12A, HSPB3, HTR1B, HTR2A, HTR7, HTRA1, HTRA3, HUNK, HYCC1, ICOS, IFFO1, IFI30, IFNAR1, IGDCC4, IGF2, IGFBP4, IGFBP5, IGFBP7, IGSF10, IGSF21, IGSF9B, IKZF1, IL13RA2, IL15, IL16, IL17REL, IL1R2, IL2RA, IL2RG, IL33R, IL34, IL6, IL9R, ILDR2, INHBA, INKA2, INPP5D, INTS6, IPCEF1, IQCJ-SCHIP1, ISM1, ISM2, ITGA4, ITGA8, ITGA9, ITGB1, ITGB2, ITGB3, ITGBL1, ITIH5, ITM2C, ITPRIP, ITSN1, JADE1, JAM2, JAM3, JCAD, JCHAIN, JPH2, JPH3, KANK3, KANK4, KAZALD1, KCNA2, KCNB1, KCNB2, KCNE3, KCNE4, KCNG1, KCNH2, KCNJ5, KCNJ8, KCNK3, KCNK5, KCNQ3, KCNQ4, KCNS2, KCTD12, KCTD14, KDR, KEL, KIAA1755, KIAA1958, KIF21B, KIF26B, KIRREL1, KITLG, KLF15, KLF2, KLF7, KLHDC7A, KLHDC8A, KLHL14, KLHL24, KLHL29, KLHL4, KLHL5, KLHL6, LAMA2, LAMA4, LAMB2, LAMC3, LAMP5, LAPTM4B, LAPTM5, LATS2, LCAT, LCP1, LCP2, LDB2, LECT2, LFNG, LGALS1, LGI2, LGR5, LHFPL2, LHFPL5, LHX6, LIF, LIFR, LIMD2, LIMK1, LIMS2, LIN7A, LINGO1, LINGO3, LMAN1, LMCD1, LMNA, LMO2, LMOD1, LOX, LOXL1, LPAR1, LPAR4, LPCAT1, LPIN2, LPL, LRFN5, LRP3, LRP5, LRP6, LRRC15, LRRC26, LRRC32, LRRC3B, LRRC75A, LRRC75B, LSAMP, LSP1, LTBP1, LTBP2, LUM, LURAP1, LVRN, LY86, LYG2, LYN, LYVE1, MAB21L3, MAF, MAGI2, MAMDC2, MAN1A1, MAN1C1, MANSC1, MAOB, MAP1A, MAP1B, MAP7D1, MAP9, MAPK11, MAPK12, MAPK8IP1, MAPK8IP3, MARCKSL1, MARCO, MASP1, MAST3, MATN2, MATN4, MC5R, MCF2, MCF2L, MCTP1, MDGA2, ME3, MEF2C, MEGF10, MEOX2, METRN, METTL27, MFAP5, MFSD11, MFSD2B, MGP, MICU3, MISP, MKX, MLIP, MLLT3, MLLT6, MME, MMP17, MMP2, MMP23B, MMP27, MMP7, MMP9, MMRN1, MMRN2, MND1, MOB3B, MOSMO, MPDZ, MPP1, MPP3, MPPED1, MRAS, MRC2, MS4A15, MSMB, MSRB3, MTCL1, MTCL2, MTHFR, MTSS2, MTURN, MUC13, MUC16, MUSTN1, MXRA5, MXRA7, MYBPC3, MYCT1, MYH11, MYL4, MYL9, MYLK, MYO16, MYO1B, MYO1F, MYO3B, MYO7A, MYO9A, MYOC, MYOCD, MYOZ3, MYRF, N4BP2L1, NAALAD2, NAGA, NALCN, NANOS1, NANS, NARF, NAV1, NAV3, NBEA, NCALD, NCAM1, NCAM2, NCKAP5, NCOA7, NDNF, NDP, NDRG4, NDST3, NECAB1, NECTIN3, NEDD9, NEFL, NEGR1, NELL2, NES, NEXMIF, NEXN, NFASC, NFATC1, NFIB, NGB, NGF, NGFR, NICOL1, NID1, NID2, NINJ1, NKAIN4, NKD1, NKTR, NLGN1, NLGN3, NLGN4X, NLRC5, NODAL, NOL4L, NOS1, NOVA1, NOX4, NPAS3, NPC2, NPDC1, NPL, NPR2, NPR3, NPTX1, NPY, NQO2, NR2F1, NR2F2, NR4A3, NR5A2, NRCAM, NREP, NRK, NRN1, NRP1, NRP2, NRSN1, NRXN1, NSUN3, NT5DC2, NT5E, NTM, NTN1, NTN3, NTN4, NTNG1, NTNG2, NTRK2, NTRK3, NTS, NTSR1, NUDT6, NWD2, OAF, OLFM1, OLFM3, OLFML1, OLFML2B, ORMDL1, OSR1, OSR2, OTULINL, OXTR, P2RX1, P2RX4, P3H3, P4HA3, PAG1, PALD1, PALM2AKAP2, PAMR1, PANX1, PAPLN, PAPPA, PARD3B, PARP8, PARVA, PARVB, PARVG, PAX3, PBX3, PCBP3, PCDH18, PCDHGC3, PCGF3, PCOLCE2, PCP4, PCSK2, PDE1A, PDE1C, PDE3A, PDE3B, PDE4C, PDE4D, PDE5A, PDE7B, PDE9A, PDGFA, PDGFB, PDGFD, PDGFRA, PDGFRB, PDGFRL, PDIA4, PDIA5, PDLIM3, PDLIM7, PDPN, PDS5B, PDZD2, PDZRN3, PDZRN4, PEAR1, PECAM1, PENK, PFKFB2, PGAP4, PGF, PGM2L1, PGM5, PHACTR2, PHEX, PHLDB1, PHLDB2, PI15, PI16, PID1, PIEZO2, PIGR, PIP5K1B, PITPNM2, PKD1, PKD2, PKDCC, PKIB, PKN3, PKNOX2, PLA1A, PLA2R1, PLAAT1, PLAG1, PLAT, PLBD2, PLCG2, PLCL1, PLCL2, PLEK, PLEKHB1, PLEKHF1, PLEKHG1, PLEKHH2, PLEKHO1, PLEKHS1, PLOD1, PLOD2, PLP1, PLPP1, PLPP3, PLPP4, PLTP, PLXDC1, PLXNA4, PLXND1, PNOC, PODN, PODXL, PODXL2, POFUT3, POFUT4, POLK, POPDC1, POPDC2, PPARGC1A, PPDPFL, PPFIA2, PPIC, PPP1R1B, PPP1R1C, PPP1R3B, PPP1R3C, PPP1R9A, PPP2R2C, PRCP, PRDM11, PRDM16, PRDM5, PRDX4, PRELP, PREX1, PREX2, PRICKLE1, PRKAA2, PRKAR2B, PRKCB, PRKCQ, PRKD3, PRKG1, PROCR, PROKR2, PROM1, PROS1, PROX1, PRPS2, PRR15L, PRR16, PRR5L, PRRX1, PRRX2, PRSS23, PRSS35, PRUNE2, PSD, PSTPIP1, PTCHD1, PTGDS, PTGER2, PTGER3, PTGES, PTGFR, PTH1R, PTN, PTPN12, PTPN7, PTPN9, PTPRB, PTPRC, PTPRD, PTPRE, PTPRG, PTPRJ, PTPRM, PTPRR, PTPRT, PTPRZ1, PTTG1IP, PTX3, PXDN, PXN, QPCT, RAB11FIP2, RAB20, RAB23, RAB26, RAB29, RAB30, RAB3B, RAB3IL1, RAB43, RAC2, RAD21L1, RADIL, RAI14, RAMP1, RAMP2, RAMP3, RANBP17, RANBP3L, RARRES1, RASA3, RASD1, RASD2, RASGRF2, RASGRP3, RASL11A, RASL11B, RASL12, RASSF2, RASSF8, RBFOX1, RBM24, RBMS3, RBPMS2, RCAN2, RCN1, RCSD1, RECK, REEP1, REEP5, RELN, REM1, REPS2, RERG, RERGL, RET, RFESD, RFTN1, RFTN2, RGCC, RGL1, RGS1, RGS10, RGS14, RGS18, RGS19, RGS2, RGS22, RGS3, RGS4, RGS5, RGS8, RGS9BP, RHOG, RHOJ, RIMS1, RIMS3, RIN3, RIPOR1, RIPOR2, RNF122, RNF144A, RNF150, RNF2, ROCK1, ROCK2, ROR1, ROR2, ROS1, RP2, RPGR, RPH3A, RRAD, RRBP1, RRM2B, RSPO1, RSPO2, RTN4R, RUNDC3B, RUNX1T1, RUNX2, RUNX3, RYR2, S100A13, S100A4, S1PR3, SACS, SAMD11, SAMSN1, SARDH, SARM1, SASH3, SATB2, SBF2, SBK1, SCARA3, SCARA5, SCARB1, SCARF2, SCG2, SCG3, SCN4A, SCN4B, SDC3, SDF2L1, SDK2, SEC14L1, SEC24D, SEC61A2, SEL1L3, SELENOM, SEMA3A, SEMA3B, SEMA3C, SEMA3E, SEMA5B, SEMA6A, SEMA6B, SERPINE2, SERPINF1, SERPINF2, SERPING1, SERPINH1, SESTD1, SFRP2, SFXN3, SGCB, SGCD, SGCE, SGCG, SGSH, SH2B3, SH2D3C, SH3BGRL, SH3BP5, SH3PXD2B, SH3RF3, SH3TC1, SH3TC2, SHC2, SHOX, SHROOM4, SIM2, SIX1, SLA, SLC12A2, SLC12A8, SLC13A2, SLC14A1, SLC16A10, SLC16A2, SLC16A7, SLC17A9, SLC18A2, SLC22A15, SLC22A16, SLC25A30, SLC28A3, SLC29A4, SLC2A12, SLC2A3, SLC2A9, SLC34A2, SLC35F1, SLC37A1, SLC37A2, SLC38A3, SLC39A13, SLC40A1, SLC41A3, SLC44A5, SLC49A3, SLC4A11, SLC5A8, SLC5A9, SLC6A2, SLC7A2, SLC7A4, SLC8A1, SLC9A4, SLC9A7, SLC9A9, SLCO2A1, SLCO2B1, SLCO4A1, SLIT2, SLIT3, SLITRK3, SMAD6, SMARCA1, SMARCD3, SMOC1, SMOC2, SMOX, SMYD3, SNAI1, SNAP91, SNCAIP, SNTA1, SNTB1, SNX10, SNX18, SOCS3, SOD3, SORBS2, SORCS1, SOX10, SOX13, SOX18, SOX8, SPARC, SPDEF, SPECC1L, SPEG, SPI1, SPOCK3, SPON2, SPRY2, SPRY3, SPTSSB, SRGN, SRPRA, SSBP2, SSH1, SSPN, SSTR2, ST6GAL1, ST6GAL2, ST6GALNAC1, ST6GALNAC3, ST6GALNAC5, ST8SIA2, STAB1, STAC, STARD13, STARD3, STARD8, STC1, STEAP2, STK10, STK39, STMN2, STON1, STS, STXBP5L, SULF2, SUSD1, SUSD3, SV2C, SVEP1, SVIP, SYBU, SYDE2, SYK, SYNM, SYNPO, SYNPO2, SYNPR, SYT1, SYT6, SYT9, TACC1, TAGAP, TAGLN, TAGLN3, TAPBP, TBC1D1, TBC1D8, TBC1D8B, TBX15, TBX18, TBX3, TBXA2R, TCF12, TCF15, TCF4, TCIM, TCN2, TDRD12, TEAD4, TECRL, TEK, TENT5A, TESC, TF, TGFB2, TGFB3, TGFBI, TGFBR2, TGM2, TGM3, THBS1, THBS2, THBS4, THSD7A, THSD7B, THY1, TIMP2, TINAGL1, TIPE3, TLCD2, TLE1, TLN1, TLN2, TLR4, TLR5, TLR7, TMC3, TMC5, TMCC2, TMEFF2, TMEM100, TMEM108, TMEM116, TMEM119, TMEM132B, TMEM132C, TMEM132D, TMEM144, TMEM170B, TMEM178B, TMEM181, TMEM200B, TMEM204, TMEM255B, TMEM26, TMEM45A, TMEM47, TMEM63C, TMEM64, TMEM71, TMPRSS2, TMPRSS7, TMSB4X, TMTC1, TMTC2, TMTC4, TNC, TNFAIP2, TNFRSF11B, TNFRSF19, TNFRSF1B, TNIK, TNMD, TPD52L1, TPH1, TPP1, TPST1, TRABD2B, TRAF3IP3, TRAK2, TRANK1, TREML2, TRIL, TRIM2, TRIM36, TRIM45, TRIM71, TRIO, TRPA1, TRPC1, TRPC4, TRPC6, TRPV2, TSHZ2, TSPAN1, TSPAN13, TSPAN18, TSPAN2, TSPAN3, TSPAN32, TSPAN4, TSPO2, TTBK1, TTC28, TTC9, TTLL7, TTYH2, TUBAL3, TULP4, TUSC3, TWF1, TWIST1, TXNDC16, TXNRD3, UAP1L1, UBXN2B, UHRF2, UNC13C, UNC5C, UST, UTRN, VCAM1, VCAN, VEGFC, VEGFD, VGLL3, VIM, VIP, VIPR1, VIPR2, VPS13C, VSIR, VWA1, VWF, WASF1, WASF3, WDR86, WFDC1, WIF1, WIPF1, WNK4, WNT11, WNT5B, WSCD1, WWC2, XBP1, XYLT1, ZBTB10, ZBTB20, ZBTB46, ZBTB47, ZC3H12C, ZCCHC24, ZDHHC2, ZDHHC8, ZEB1, ZEB2, ZFHX3, ZFHX4, ZFPM1, ZFPM2, ZNF292, ZNF366, ZNF385D, ZNF423, ZNF469, ZNF518B, ZNF521, ZNF536, ZNF606, ZP1, ZSWIM5

Column: 41598_2017_9299_MOESM5_ESM.xls-Table_S5-Unnamed_6
Caption: Supplemental Dataset 2
Genes (988): ABHD17A, ABI1, ABLIM1, ABLIM3, ABTB2, ABTB3, ACACA, ACAP2, ACAP3, ACAT2, ACOX1, ACOX2, ACP3, ACSL3, ADAM17, ADCK1, ADCY7, ADH6, ADK, AEBP2, AFDN, AGAP3, AGBL1, AGPAT2, AGPS, AGTRAP, AK1, AK8, AKAP14, AKAP6, ALAS1, ALDH4A1, ALDOC, ALPK1, ALPL, AMMECR1, ANKEF1, ANKK1, ANKRD22, ANKRD44, ANKRD9, ANLN, ANXA4, ANXA7, AQP3, ARC, AREG, ARF6, ARHGAP40, ARHGAP44, ARHGEF37, ARHGEF4, ARHGEF9, ARID3A, ARID3B, ARID3C, ARIH1, ARIH2, ARL11, ARL8B, ARL9, ARNT2, ARPC1A, ARPC5L, ARRDC1, ASAP2, ASB9, ASNS, ATF3, ATIC, ATL1, ATL2, B3GNT4, B3GNT5, B4GALT5, BAG3, BAIAP2, BARD1, BBS4, BCAS3, BCL2L1, BCL2L13, BCL2L15, BEND7, BIRC2, BIRC5, BLMH, BLNK, BLVRA, BMP2, BMP2K, BMP3, BMP6, BMP7, BNIP3, BPGM, BSPRY, BTBD1, BTBD7, BTNL2, BUB1, C15orf62, C1orf198, C22orf23, C6orf132, C9orf72, CABLES1, CACNB4, CALML3, CAMK1D, CAMK1G, CAMKK1, CAPN15, CAPN9, CAPSL, CARD10, CASKIN2, CASP10, CAST, CASTOR1, CASZ1, CATIP, CCDC13, CCDC170, CCDC180, CCDC40, CCDC6, CCDC77, CCKBR, CCNA2, CCNB2, CCNG2, CCNJ, CCNO, CCSAP, CD109, CD80, CD9, CDC42EP1, CDC42EP3, CDCP1, CDHR3, CDK1, CDK3, CDKN1B, CDS1, CELSR1, CENPW, CEP350, CEPT1, CERS3, CFAP144, CFAP251, CFAP263, CFAP52, CFAP58, CFAP69, CFAP77, CHAMP1, CHD7, CHIC2, CHL1, CHMP1A, CHMP1B, CHMP4C, CHTF18, CIDEA, CIMIP5, CKAP2, CKS1B, CLGN, CLIC3, CLIP4, CLN6, CLN8, CLTB, CLUH, CNDP2, CNGB1, CNKSR1, CNN2, CNOT1, CNOT9, COL17A1, COL7A1, COP1, COQ2, CORO1B, COXFA4L3, CPEB2, CPN2, CPNE8, CR1L, CRABP2, CRK, CRKL, CRNN, CROT, CRYBG2, CSNK1A1, CSTA, CTNNB1, CTNNBIP1, CTNND1, CTTNBP2NL, CUEDC2, CYB5A, CYP4V2, CYRIB, DAAM1, DACT2, DAW1, DBI, DCBLD1, DCUN1D3, DDI2, DECR2, DENND2D, DENND3, DENND6B, DEPDC1B, DGAT2, DHCR24, DHCR7, DHTKD1, DIPK1B, DLG2, DLX3, DLX5, DNAAF11, DNAAF6, DNAH9, DNAI2, DNAJA2, DNALI1, DNASE2, DNER, DRAXIN, DRC1, DRC10, DRC3, DRC7, DRC9, DSG2, DSP, DUSP14, DUSP16, DUSP4, DVL1, DYNLL1, DYNLRB2, DYNLT1, E2F2, E2F3, E2F7, E2F8, EAF1, EAF2, ECT2, EHD4, EHF, EHHADH, EIF2B5, EIF4G1, EIF5A2, EIF6, ELOVL1, ELOVL6, ELOVL7, EMP1, ENDOD1, ENKUR, EPB41, EPB41L1, EPB41L4A, EPCAM, EPGN, EPHA1, EPHA4, EPHB2, EPHB3, EPN3, ERBB2, EREG, ERICH6, ERLIN1, ERO1A, ERRFI1, ESR1, ESRP1, ESRP2, ESRRB, ETV3, EXO1, EXOC6, EXOC8, EYA2, EZR, F3, FA2H, FAABTP, FABP3, FAM110A, FAM3C, FAM43A, FAM47E-STBD1, FAM76A, FAM81A, FAR1, FARSB, FBP1, FBXO15, FBXO28, FBXO34, FBXO42, FDFT1, FERMT1, FGF22, FGFBP1, FGFR3, FHDC1, FHIP1A, FLNB, FLVCR2, FOSL2, FOXN1, FOXN2, FRAS1, FRMD1, FRMD4B, FSBP, FSIP1, FURIN, FXN, FZD10, G0S2, GABRP, GAN, GAPDH, GAPVD1, GAREM1, GART, GBF1, GCLC, GCLM, GDPD2, GFOD1, GID4, GJA1, GJB6, GMNN, GNG12, GNG4, GNPAT, GPATCH3, GPD1L, GPI, GPR137C, GPR157, GPX1, GRB7, GRHL1, GRHL3, GRK4, GRM1, GRPEL2, GSR, GSTA3, GSTO1, GSTT1, GTF2H4, GTPBP1, GTPBP2, GTSE1, GYG2, HABP4, HACD3, HAGH, HBEGF, HEATR3, HECA, HELZ2, HEPH, HGS, HHLA2, HIGD1A, HK1, HMGCR, HOMER2, HOPX, HPRT1, HSD17B2, HSD3B2, HSDL1, HSPA4, HSPA4L, HSPB8, HYDIN, IBTK, ID2, IDH1, IDNK, IFT46, IFT56, IGSF11, IGSF3, IKZF2, IL13RA1, IL20RB, IMPA2, INA, INF2, INPP5A, INSIG1, IPMK, IQCH, IRF6, IRS4, ITGB6, JHY, JUP, KANK1, KBTBD8, KCNH1, KCNQ5, KCTD1, KCTD10, KDF1, KDM1B, KDM3A, KIAA1191, KIF18B, KIF20A, KIF23, KIF2C, KIF4A, KIF9, KIFAP3, KIFBP, KLF4, KLF5, KLF6, KLHDC3, KLHL25, KPNA2, KRTCAP3, KSR1, LACTB2, LAD1, LAMB3, LAMB4, LAMP3, LANCL1, LARP1, LARP4B, LBR, LDB1, LDHA, LEMD3, LGALS1, LGALS3, LGALSL, LIMK2, LIN7B, LIX1, LLGL1, LMBR1, LMBRD1, LMNB2, LMO4, LMO7, LMX1B, LONRF1, LONRF3, LPAR3, LPAR5, LRATD1, LRBA, LRP8, LRR1, LRRC1, LRRC56, LRRC8D, LRRFIP2, LRRN4, LSS, MAD2L1BP, MAL, MAL2, MAP2K2, MAP2K3, MAP2K4, MAP2K6, MAP3K2, MAP3K8, MAP7, MAP7D2, MAPK15, MAPK6, MAPKAPK3, MAPKAPK5, MAPKBP1, MARK1, MARK3, MBOAT1, MBOAT2, MDFIC, MDH1B, ME1, MEGF11, MEGF9, MEIS1, MEMO1, METAP1, METRNL, MEX3D, MFSD2A, MGST1, MICALL1, MIF, MLF2, MN1, MOCOS, MOCS1, MOXD1, MPZL2, MSH2, MSLN, MSMO1, MST1R, MSX2, MT4, MTHFD2, MTMR3, MTPAP, MTUS2, MXD1, MYB, MYC, NAA15, NAA25, NAA50, NAB1, NAMPT, NARS2, NBEAL2, NCAPD3, NCAPH, NCBP2, NCOA2, NCOA4, NECTIN1, NEK2, NEU2, NF2, NFE2L2, NFKBIA, NFKBIZ, NFXL1, NGEF, NHERF1, NHSL1, NIBAN1, NIBAN2, NIPAL1, NME5, NMRAL1, NMRK2, NOB1, NOD1, NOL6, NOLC1, NOP2, NPM3, NQO1, NRBP1, NRBP2, NRG1, NT5C2, NT5C3A, NT5C3B, NUAK2, NUF2, NUP93, NUSAP1, NXN, ODC1, ODF2, OPN5, ORAI2, OSBPL2, OSMR, OXCT1, P3H2, PACRG, PACSIN3, PADI1, PAICS, PAK1, PALMD, PAQR3, PAQR7, PARD3, PARD6B, PARD6G, PASK, PAWR, PBK, PCDH1, PCDH10, PCSK4, PCYOX1L, PCYT1B, PDCD6, PDCD6IP, PDLIM1, PDLIM5, PDZD11, PDZK1IP1, PEBP1, PERM1, PERP, PEX11G, PEX16, PFN4, PGBD5, PGK1, PGP, PGRMC1, PGS1, PHACTR4, PHGDH, PHLDA2, PHYHIPL, PIGA, PIK3C2B, PIM1, PIM3, PIMREG, PIP4P2, PIWIL1, PKM, PKP1, PKP3, PLAC8, PLBD1, PLCD1, PLCD4, PLCXD2, PLD1, PLEKHA6, PLEKHA7, PLEKHF2, PLEKHM3, PLEKHN1, PLIN3, PLK1, PLK2, PLK3, PLK4, PLS3, PNPLA7, POR, PPARA, PPARD, PPAT, PPP1CB, PPP1R13B, PPP1R14C, PPP1R15B, PPP1R36, PPP2CA, PPP2R2B, PPP2R3A, PPP2R5E, PPP4R4, PPRC1, PRDX1, PRDX6, PRELID3A, PRELID3B, PRKCH, PRKCI, PRKN, PRKX, PRMT2IP, PROSER2, PRRG4, PSCA, PSMA3, PSTPIP2, PTBP1, PTBP3, PTDSS2, PTGER4, PTGR1, PTK2B, PTPN13, PTPN3, PTPRF, PTPRK, PWP1, PWWP2B, RAB10, RAB11A, RAB11FIP1, RAB11FIP3, RAB18, RAB36, RAB39A, RAB40C, RAB7B, RABGEF1, RAD51, RANBP10, RANGAP1, RAP2C, RASSF6, RB1, RC3H1, RELCH, RETREG3, RFK, RFX2, RGS12, RHBG, RHOBTB1, RHOC, RHOV, RHPN1, RIF1, RIOK3, RLIM, RND3, RNF10, RNF138, RNF144B, RNF222, RNF43, RNLS, RNPEPL1, ROPN1L, RPF1, RPIA, RPL22L1, RPS6KA1, RPS6KL1, RRM2, RUBCNL, S100A10, S100A11, S100A12, S100A16, SACK1A, SACK1G, SACK1H, SAMD15, SAMD8, SAP30, SAPCD2, SATB1, SCD, SCNN1A, SCNN1B, SCRIB, SCUBE1, SDC1, SELENBP1, SEMA4B, SERINC2, SERPINB1, SERPINB10, SERPINB12, SERPINB2, SERTAD2, SETD5, SFN, SFT2D2, SGPL1, SGPP2, SH2D4A, SH3D19, SH3GL1, SH3RF2, SHCBP1, SHF, SHOC1, SHOC2, SIAH2, SINHCAF, SLAIN2, SLC16A14, SLC20A1, SLC23A1, SLC24A3, SLC25A39, SLC25A43, SLC27A6, SLC29A3, SLC2A1, SLC35F2, SLC38A4, SLC45A2, SLC45A4, SLC46A2, SLC52A3, SLC6A14, SLC6A15, SLC6A9, SLC7A11, SLC7A3, SLC9A1, SLURP1, SMARCA5, SNAI2, SNX5, SNX7, SOCS4, SOS2, SOSTDC1, SOWAHC, SPAG16, SPAG6, SPAST, SPATA18, SPECC1, SPINK2, SPINT1, SPIRE1, SPTLC2, SPTLC3, SQLE, SREBF2, SRGAP1, SRP68, ST3GAL1, ST3GAL6, ST8SIA1, ST8SIA5, STAM, STAM2, STK17A, STK26, STK32C, STK35, STK40, STON2, STOX2, STRA6, STYXL1, SULT1C4, SVOPL, SYNGR1, SYPL1, SYTL4, TACSTD2, TAF15, TALDO1, TBC1D14, TBC1D22B, TBXT, TCP1, TEAD3, TENT5B, TFAP2A, TFAP2C, TFDP2, TGFA, TGIF1, TGM4, THOC7, THUMPD1, TIAM1, TICRR, TIPARP, TJP3, TK1, TKT, TM4SF1, TMEM117, TMEM123, TMEM154, TMEM164, TMEM165, TMEM171, TMEM200C, TMEM259, TMEM63B, TNFAIP3, TNFRSF11A, TNFRSF21, TNIP2, TNK2, TOGARAM2, TOM1, TOP2A, TP53I11, TP53I3, TP63, TP73, TPK1, TPMT, TRABD, TRAF3, TRAF6, TRAFD1, TRAIP, TRIM29, TRIM35, TRPM1, TSC22D1, TSNAXIP1, TSPAN8, TTC12, TTC39B, TTC7A, TTLL5, TTPA, TUBB4B, TUFT1, TXLNG, TXN, TXNDC17, UBAC1, UBE2J1, UBE2J2, UBE2L3, UBE2O, UBE2R2, UBE2V1, UBE2V2, UBE2W, UBTD1, UBXN10, UGT8, UNC119, UNC45A, UNC5A, UPK1B, USP10, USP2, USP32, USP4, USP43, USP54, USP6NL, UTP15, VANGL2, VAV3, VDAC1, VDAC2, VMP1, VOPP1, VPS26B, VPS4B, VSIG1, VSNL1, VTA1, VTI1A, VWC2L, WASL, WDFY2, WDR18, WDR31, WDR47, WDTC1, WEE1, WNT4, WTIP, WWOX, XPA, YARS1, YWHAB, YWHAG, ZBTB37, ZBTB7C, ZC3H12A, ZDHHC13, ZDHHC21, ZDHHC5, ZDHHC6, ZDHHC7, ZFYVE19, ZMYND19, ZNF185, ZNF217, ZNF750, ZNRF2

Column: 41598_2017_9299_MOESM7_ESM.xls-Table_S7-Unnamed_1
Caption: Supplemental Dataset 4
Genes (110): ABCA12, ABCB5, ADAMTSL1, AHNAK2, ANGPTL4, ANKK1, AOX1, AQP1, ARHGEF38, ATP12A, ATP2A3, CALD1, CAMK1D, CAMKK1, CAPN13, CD36, CENPF, CLDN10, CMBL, CNTN1, COMT, CREB3L1, DACT2, DHX30, DIO2, EDNRB, ELOVL4, ELOVL7, ENPP1, ENPP2, ENTPD8, EPHA7, EYA2, F8, FARP1, FGD5, FREM1, GALNT7, GNAT3, GNG13, GOLGA4, GRB10, GRIA1, GSTA3, ID3, ISL1, KCNE3, KIAA0513, KRT14, KRT20, LAMP3, LEF1, LGR5, LPP, LRRC8D, LYG2, LYN, LYPD2, MAP2, MCF2L, MLPH, NDNF, NIPAL4, NPR3, OLFM4, OSBPL3, OTOP1, PARVB, PCSK1, PDGFC, PDZRN4, PGAP6, PIGR, PPEF1, PPP1R1B, PRKCA, PTCHD3, PTHLH, PTN, RAB44, RERG, RGS21, RHCG, SAMHD1, SERPINA12, SLC17A9, SLC28A3, SLC2A9, SLC37A1, SLC38A4, SLC4A11, SLC5A8, SLC5A9, SMAD9, SPDEF, SPINK5, SPTSSB, TAAR1, TAS1R3, TEKT5, TGFB2, TGM6, THBS1, TNFRSF11B, TNFRSF19, TSHZ2, TSPAN1, UCHL1, USP13, USP18
